Paper: PMC5474138
Source: Rummagene, which extracts columns of genes from supplementary tables. Genes are given as human symbols even where the study used another organism, and not in the table's order.

Column: v1.xml-Table_1-Gene
Genes (8): FYN, GAPDH, HDAC6, HDAC9, IKZF2, LCK, MAPK10, SH3BP5
